Paper: PMC10933132
Source: Rummagene, which extracts columns of genes from supplementary tables. Genes are given as human symbols even where the study used another organism, and not in the table's order.

Column: fonc-14-1299249.nxml-Table_1-Targets_or_pathway
Genes (12): ATG2B, BRCA1, KRAS, ARNT2, SOX4, ERBB3, HSP90AA1, BCL2, SMAD7, PDRG1, JAG1, GDPD5
